Paper: PMC9433433
Gene lists read by software from the paper's tables and supplementary files (Rummagene). Names were converted to human gene symbols, whatever the organism studied; row order is not kept.

Column: 41598_2022_18114_MOESM3_ESM.xlsx-HAT_Kac-Unnamed_2; 41598_2022_18114_MOESM3_ESM.xlsx-HAT_Kac-Unnamed_5
Caption: of mitochondrial protein acetylation levels in cells overexpressing mt-ELP3 compared to control cells (Fig. **2**)  Supplementary Information
Genes (174): IDH2, SFXN4, RFX7, DECR1, GFM1, CS, SUPV3L1, NUDT9, DLST, HSPD1, PDHX, ACOT4, H1-2, LRPPRC, XPNPEP1, PHB1, PITRM1, VDAC3, MAPK8IP1, LYG1, ACOT2, MRPS31, TIMM50, H3-3A, TST, DLD, ALDH1B1, IDH3A, PHB2, PDHA2, DMAC2L, FASTKD1, MRPL46, ECI2, MRPL47, FAM193A, HIBCH, DCD, NDUFAB1, PRORP, MT-ATP8, SYCP2, MYBPC1, ATP5PF, NDUFS1, ME1, ATP5PB, ME3, ALDH18A1, ATAD3B, USP43, HMGCL, SLC25A24, ATP5F1B, ZNF831, ETFA, SOD2, NIPSNAP3A, MRPS7, ATP5PD, H3C1, ACAA2, TUFM, PDHA1, PMPCB, DBI, C1QBP, HADHB, OCIAD2, H3-5, MED12L, HADHA, MTHFD1L, ATP5PO, GALNT2, SHMT2, DLAT, MCEE, POLRMT, TUT7, MRPS35, HADH, ST6GALNAC3, NDUFB6, MRPL12, AK4, OAT, COX5B, WARS2, ECHS1, BCKDK, STOML2, SDHA, BPHL, FASTKD5, GAPDH, ACOT1, PDHB, MRPS22, VDAC2, ATP5ME, SLC25A5, CYCS, PNPT1, ATP5F1A, ECI1, NAV2, HSPE1, DDX18, GOT2, YARS2, IARS2, GFM2, ETFB, AFG3L2, HSPA9, NDUFB3, DYNC2H1, TXNRD2, KCNQ1, LRRIQ1, H4C1, SLC25A6, CARS2, HDHD5, ATAD3A, AUH, VDAC1, MDH2, GATB, CLIP2, H3C15, NNT, AASDHPPT, ACO2, HDHD3, AASS, ACAT1, SLC25A3, MTPAP, COX17, NDUFA2, MRPS18B, TRAP1, PRDX3, AK2, DARS2, SAFB2, MTHFD2, TCP1, AIFM1, IVD, NBPF8, GNPAT, GLUD1, LONP1, PIWIL4, NAA50, CNTRL, SLC25A4, ACADM, PPIF, DLG3, BCAT2, ME2, CPOX, GLUD2, GRPEL1, NDUFA9, ACAD9, GCC2, MRPS28, DAP3, SLC25A1
